Paper: PMC6480677
Source: Rummagene, which extracts columns of genes from supplementary tables. Genes are given as human symbols even where the study used another organism, and not in the table's order.

Column: 12864_2019_5676_MOESM8_ESM.xlsx-Threshold_0_5-Additional_file_8_Table_S6_Additional_information_in_support_to_Table_2; 12864_2019_5676_MOESM8_ESM.xlsx-Threshold_1-Kinases; 12864_2019_5676_MOESM8_ESM.xlsx-Threshold_2-Kinases; 12864_2019_5676_MOESM8_ESM.xlsx-Threshold_3-Kinases; 12864_2019_5676_MOESM8_ESM.xlsx-Threshold_4-Kinases; and 19 more
Caption: see Additional file 6: Table S4, Additional file 7: Table S5 and Additional file **8**  Table S6. Additional information in support to Table 2. For each threshold and for each kinase in the KING-REX panel, the following information is reported: (i) the number of cell lines in which the kinase is considered present (P) or absent (N) in the reference dataset; (ii) the total number of true positives (TP), true negatives (TN), false positives (FP) and false negatives (FN); (iii) the recall, precision and F-measure metrics used to obtain data in Table 2. (XLSX 204 kb)
Genes (509): SIK3 DMPK TBK1 CDC42BPB STK26 PSKH1 FGFR2 PDK2 ULK2 EPHB6 MARK2 SIK2 NUAK2 NRK EPHA2 LIMK1 SBK1 PAK4 RPS6KA1 MAP3K19 ACVR2A WNK1 PIK3R4 RIOK3 MYO3B SRPK1 PLK3 AAK1 TTBK1 CHUK MET IRAK1 PRKCB ROCK2 STK25 NTRK2 DYRK3 CHEK1 PLK4 CAMKK2 SRPK2 CDK19 CDK8 MOS TYK2 IRAK2 EPHA4 PBK FYN PRKCD DYRK1A JAK3 MAP2K3 RPS6KB1 CLK4 BRSK2 MAPKAPK2 CAMK2D RIOK1 MAP4K5 GUCY2F ILK RPS6KB2 PKDCC DAPK3 FGR MTOR PRKCQ MAPK11 TTN IRAK3 MAP3K20 CDK14 KDR STK10 AMHR2 EPHA7 CSNK2A2 NLK MAP3K8 SLK LMTK3 CAMK1G TTBK2 TRIB2 MAP3K14 MAPK4 NEK11 STK35 TTK DCLK2 MAP3K4 CASK EPHA1 BCR LTK STK11 CDKL3 RPS6KA6 VRK3 PRKACG STK24 PRP4K INSR FGFR3 STK40 UHMK1 RIPK4 MAP4K3 TAF1 TGFBR1 IKBKE MAP3K6 STK17B ABL2 WNK4 TLK2 NTRK1 CDK5 CDC42BPA ADCK1 HIPK4 BMPR1A GRK6 MAK ALPK1 ULK1 MATK MAP3K7 CIT GSK3A RIPK1 TAOK2 MAP2K5 VRK1 ADCK2 PAN3 CLK2 MAP3K10 TRIB3 FLT3 MST1R TWF1 CDK16 OXSR1 PHKG1 RIOK2 MAPK7 EPHB4 EPHA10 PRKX MAPK3 MAST2 CDK2 JAK2 BMPR1B BMP2K CSNK1G1 HIPK3 STRADA PDIK1L STKLD1 ERN2 PRKG1 AKT3 WNK2 ACVRL1 TNIK ACVR1C SGK3 CDKL5 TSSK3 RYK KSR2 SRPK3 PRAG1 CDK15 NEK4 CHEK2 CSNK1G3 PIM1 HIPK1 ERBB4 LYN MAPK15 EPHA8 NEK3 IKBKB MYLK MINK1 FER NEK9 PKMYT1 INSRR CAMK2A PDK3 MAP2K2 ALK GUCY2C SRMS ATM PINK1 YES1 ROS1 AURKC SRC CLK3 LRRK1 TRIO CAMK2B RPS6KL1 CDK12 TNK2 MKNK2 RET TRIM24 TEC CDK20 RPS6KC1 PTK6 LATS2 SBK3 MASTL PRKCA ABL1 CDC42BPG BMX PRKACB FGFR4 BUB1 EPHB2 MAP2K6 ROCK1 EIF2AK4 STK39 BCKDK TP53RK CDK17 PIM2 CDK4 NEK7 MELK EPHA3 ALPK2 SGK2 STYK1 BRD4 GRK4 AURKA PKN3 RPS6KA2 CSNK1E BUB1B MAP4K2 CAMK2G PDK1 MAPK9 TSSK6 RIPK3 STK16 DSTYK STRADB GRK7 IRAK4 CSNK2A1 ADCK5 ATR PRKD3 CAMK1 HCK TRIB1 MAP4K4 LATS1 PRKACA JAK1 COQ8B TEX14 PNCK EGFR NEK6 MAP4K1 BTK PDGFRB LMTK2 RPS6KA4 AKT2 MAPK10 TESK2 EIF2AK2 GUCY2D CDK6 TESK1 WEE2 PRKCG LRRK2 CDK10 EPHA6 GRK3 STK3 NIM1K NEK2 PKN1 NEK5 RPS6KA3 CDK1 DCLK1 HUNK NRBP2 TYRO3 MAST4 DAPK2 STK32C MYLK2 DCLK3 DYRK4 RPS6KA5 PAK5 ERN1 TRPM7 PDPK1 WHR1 MYLK3 EPHA5 CSF1R AKT1 FES ACVR1 MARK3 MARK4 NEK1 RAF1 RSKR CDK11B PAK1 PRKDC LMTK1 POMK CSNK1A1L PTK7 PKN2 COQ8A CILK1 BMPR2 MAP3K2 TXK GRK5 PRKD2 ANKK1 PTK2B PDK4 MAPKAPK5 MAP3K12 PLK1 TAOK1 MAPK14 CDC7 FLT4 FASTK MAP2K1 ERBB3 TSSK1B FGFR1 MAP3K11 PLK2 BRSK1 MAP3K3 PRKCZ EEF2K GSK3B NEK8 MAP3K15 WEE1 EPHB3 RIPK2 GRK2 WNK3 PXK HIPK2 MAPK13 MAP3K13 STK38L ELP1 MERTK PLK5 NUAK1 MKNK1 MAPK12 STK38 KALRN GRK1 TLK1 PRKAA1 NRBP1 CSNK1A1 CAMK1D TRPM6 DDR2 CDK9 LCK NTRK3 PSKH2 MAP3K21 ITK DDR1 PEAK1 DYRK2 EIF2AK1 CDK7 PAK2 ULK3 MAPKAPK3 ARAF CSNK1D MAST1 ZAP70 PDGFRA LIMK2 CAMK4 STK36 MARK1 IGF1R TIE1 MAP3K9 CDK18 NPR2 PIM3 SGK1 NEK10 CDK11A EIF2AK3 OBSCN SYK TBCK MAPK1 ROR2 CDKL1 TSSK4 RNASEL TNK1 GAK DAPK1 CDK13 PRKG2 MYLK4 ACVR1B ACVR2B CSNK1G2 PRKAA2 MAP2K4 MOK MAPK8 MAP3K5 CAMKV STK32A AURKB STK31 VRK2 TRIM28 SBK2 PRKAG1 MAST3 STK32B SPEG PTK2 PAK3 EPHB1 BRAF MYO3A MLKL NPR1 SMG1 STK17A PRKCE MAP3K1 DYRK1B FLT1 CDKL4 PRKCH CLK1 ALPK3 CAMKK1 STK33 PHKG2 ERBB2 SIK1 CDKL2 AXL PASK MAP2K7 SNRK TEK MAPK6 STK4 SCYL1 ROR1 MUSK PRKD1 TGFBR2 KSR1 SCYL2 TAOK3 PRKCI ULK4 CSK PAK6 BLK SCYL3 KIT FRK

Column: 12864_2019_Article_5676.nxml--Kinase
Caption: involved in known gene rearrangements were clearly detected by differential gene expression analysis (Table **3**)  Prediction of kinase fusion eventsALKNTRK1RETROS1FGFR2
Genes (5): FGFR2 NTRK1 RET ROS1 ALK

Column: 12864_2019_5676_MOESM3_ESM.xlsx-Supplementary_Table_1-Unnamed_16
Caption: the lowest tested concentration (12.5%), regardless of their basal gene expression level (Additional file **3**)  Table S1. KING-REX gene expression values of U-118 MG or KARPAS 299 unique kinases in serially diluted cell line RNA mixtures. List of kinases above a mean signal of 5 (Log2NC) in only one of the two tested cell lines (U-118 MG, left panel; or KARPAS 299, right panel) and below a mean signal of 1 (Log2NC) in the other one, with respective gene expression values measured in technical duplicates of RNA mixtures from the two cell lines (KARPAS 299 and U-118 MG) in different proportions (100–0%; 87.5%-12,5%; 75–25%; 50–50%; 25–75%; 12.5–87.5%; 0–100%). The blue shading reflects variations of gene expression values (Log2NC), ranging from 0 (white) to 14 (dark blue). (XLSX 16 kb)
Genes (6): MAK HCK PRKCQ EPHA10 ROR2 ITK

Column: 12864_2019_5676_MOESM4_ESM.xlsx-Sheet1-Additional_file_4_Table_S2_Kinase_isoforms_detected_by_KING-REX_assays
Caption: Results and Fig. 1. In particular, 193 kinases are covered by an ASSAY IN, 27**4**  Table S2. Kinase isoforms detected by KING-REX assays. For each kinase, the number of selected assays and the number of isoforms detected by each assay are reported. (XLSX 71 kb)
Genes (511): RPS6KA4 IRAK2 NRBP1 SCYL1 NEK11 NEK5 LIMK2 DYRK2 LRRK1 KIT PAK1 TXK CDKL4 EPHB4 CDK5 PAK4 EEF2K ERBB3 MAPK4 ULK4 MAP2K5 PAN3 CILK1 PRKCQ CSNK1A1 ULK2 MET WEE2 SRMS MAP3K20 IGF1R RPS6KA2 FER FRK ELP1 LYN TEC FGFR1 COQ8A CDK10 RPS6KB2 CDK1 PASK IKBKB PDK1 PAK3 SGK2 NTRK1 PKN2 PDGFRB CLK1 MERTK TSSK4 CAMK1G TIE1 NTRK2 CDK18 MAP3K3 ACVR2A TESK2 CDKL2 TTN MAPKAPK2 STK33 WNK4 DCLK1 RPS6KB1 PSKH1 EPHA4 PDIK1L ALPK2 MOS CSF1R ACVR2B MAP4K4 FLT4 DAPK1 RIPK4 CDK17 PLK5 ROR2 MAPK12 MST1R BMX PRKDC MAP2K7 PRKACB MAP2K4 CDKL5 ULK1 NUAK2 LRRK2 MARK4 MAP3K10 SBK1 TNIK FGFR2 AKT1 NUAK1 MAST4 BMPR1B STRADA SCYL3 TGFBR2 PDK4 MELK WNK2 MAP3K13 NPR1 CLK2 CAMKK2 DCLK2 PLK3 RIOK3 PAK2 PRKCZ MARK3 PRKCG TRPM6 BRSK2 SMG1 PHKG1 MAPK6 CSNK1D EPHB3 MAPK14 ACVR1 DSTYK EPHB1 MATK COQ8B RPS6KA1 PRKCI POMK TBK1 ACVR1B CDK2 RIOK2 MAP3K19 AXL DYRK3 WNK3 CAMKV ADCK5 BCKDK LMTK2 SPEG STK3 CAMK2B DYRK1B HIPK1 MTOR MAP4K5 MAP3K21 EPHA1 AURKB NRK LCK ALPK3 STYK1 NEK9 ROR1 WNK1 MAST1 EPHA2 MAP3K2 EPHB2 ULK3 MYLK3 PEAK1 RET CAMK4 IRAK3 CDKL3 RPS6KL1 CHUK EIF2AK4 MAST3 JAK2 TYRO3 RIPK3 SRPK3 AKT3 PTK2B AAK1 NLK BLK TSSK2 MARK1 BMPR2 TRIB3 MAP3K7 FYN CHEK1 HCK AURKA MAPK1 PDPK1 PKMYT1 OXSR1 FGR RPS6KA3 FES NEK4 MAP2K6 KSR2 TEX14 GSK3B MAPK11 GRK4 CAMKK1 MAP3K9 PRKD1 GRK3 BMP2K HASPIN PTK2 SIK3 CDC42BPG MAP4K3 CASK INSR MAP2K2 MAP2K3 GUCY2C NTRK3 TLK1 STK36 PTK6 PRKCH NEK10 TSSK1B BUB1 TP53RK PLK4 CAMK2A STK10 CSNK1G1 VRK2 GRK1 CAMK2D PKN1 JAK3 CDK4 NRBP2 STK32C TRPM7 PDK2 NEK2 CDK11B MAP3K8 DYRK1A MYO3B GUCY2D EPHA5 RIOK1 PLK2 ROS1 CDK19 MYLK4 TRIO TBCK EPHA3 JAK1 TEK MAPK9 PRKD2 STK25 ABL1 BMPR1A RIPK1 MUSK PRKACA RYK RIPK2 PLK1 STK17B NEK1 PDK3 HIPK3 SBK3 PRAG1 TSSK6 MAP3K6 ATR STK35 CSNK2A2 MKNK2 ERBB2 MYLK2 AURKC AMHR2 MASTL ALPK1 PINK1 ERBB4 SLK IRAK4 NEK8 ILK EIF2AK3 PRKCB STK4 VRK3 PBK PDGFRA EIF2AK2 NEK3 GSK3A EGFR ZAP70 TAOK1 CLK3 DAPK2 STK38L MYLK CSK STK26 DMPK STK24 STK16 MAPKAPK5 EPHA7 PNCK CDC42BPA PHKG2 PKDCC BRSK1 PRP4K BRAF NEK7 DDR1 MAP3K11 KDR CAMK1 EPHA8 GUCY2F YES1 EIF2AK1 ERN2 MYO3A SCYL2 CAMK2G PXK LIMK1 WEE1 SIK2 EPHB6 FASTK SRC CDK9 EPHA6 CSNK1E TNK1 TTK PIK3R4 MAP3K1 RAF1 ALK PRKAA1 CSNK2A1 PKN3 PRKCE ABL2 STK40 STK32A TLK2 NEK6 CDKL1 ANKK1 LMTK1 DDR2 CIT CDK8 RPS6KC1 PSKH2 PIM3 STK31 PRKCA MLKL MAP3K4 PAK6 CDK13 TRIM24 EPHA10 TGFBR1 MARK2 TTBK2 SIK1 BUB1B ACVR1C SGK3 CDK15 PRKAG1 KALRN GAK LTK CAMK1D PAK5 CDC42BPB CDK6 RSKR OBSCN ADCK1 TAOK2 STKLD1 PRKACG MAPK15 LATS2 HUNK DYRK4 CHEK2 MAPKAPK3 SBK2 DAPK3 FLT1 GRK5 MAP2K1 CDK11A TAF1 PRKCD GRK2 STK17A MKNK1 STRADB FLT3 NPR2 MAPK7 UHMK1 RPS6KA6 MAP3K5 HIPK2 MAPK13 CDK20 TESK1 ROCK1 SRPK1 PIM2 MAP3K12 INSRR SGK1 KSR1 ATM RPS6KA5 CDC7 IKBKE AKT2 LMTK3 CDK12 TSSK3 MAST2 TTBK1 TRIB2 ERN1 MAP4K2 GRK6 MAPK8 VRK1 STK38 STK11 TWF1 BCR CLK4 WHR1 MAPK10 STK32B BRD4 FGFR4 CDK7 CSNK1G2 MAP3K15 SYK PRKG2 ADCK2 MINK1 ARAF DCLK3 MAP3K14 IRAK1 ACVRL1 PTK7 GRK7 SRPK2 LATS1 RNASEL TRIM28 TRIB1 CDK16 PRKG1 STK39 PRKAA2 ROCK2 FGFR3 PRKD3 MAK ITK CDK14 NIM1K HIPK4 TYK2 TAOK3 CSNK1A1L TNK2 CSNK1G3 MAPK3 MAP4K1 BTK PIM1 SNRK PRKX MOK
